Paper: PMC7982650 (part 19 of 45)
Source: Rummagene, which extracts columns of genes from supplementary tables. Genes are given as human symbols even where the study used another organism, and not in the table's order.

Column: Data_Sheet_2.xlsx-Table_S6-Unnamed_5
Caption: (Ishigaki et al., 2020). The details of the two GWAS data are provided in **Supplementary Table 1**  Click here for additional data file
Genes (2150): AAR2, AASDH, AASDHPPT, AATF, ABCA8, ABCC2, ABCD4, ABCF1, ABCF3, ABCG8, ABHD16A, ABHD6, ABI3, ABLIM3, ABT1, ACACA, ACAD8, ACAP1, ACAP2, ACIN1, ACOT7, ACP6, ACSL5, ACTB, ACTN4, ACTR10, ACTR1A, ACTR2, ACTR6, ADAM10, ADAM8, ADAR, ADCK5, ADD1, ADGRE5, ADGRG1, ADGRG3, ADGRG5, ADIPOR2, ADNP, ADPGK, ADPRS, ADRM1, AFF4, AFG3L2, AFTPH, AGAP2, AGAP3, AGFG2, AGL, AHCTF1, AHNAK, AHSA1, AKAP13, AKAP5, AKAP9, AKNA, AKTIP, ALDH1L1, ALG12, ALG6, ALOX5AP, AMPD2, AMZ2, ANAPC10, ANAPC5, ANGEL2, ANKIB1, ANKLE2, ANKRA2, ANKRD11, ANKRD26, ANKRD37, ANKRD39, ANKRD40, ANKRD44, ANKRD54, ANP32B, ANXA1, ANXA11, ANXA2R, AOAH, AP1M1, AP2B1, AP3S1, APBA2, API5, APOBEC3C, APOBEC3G, APPBP2, APTX, ARCN1, AREG, ARF4, ARF6, ARFGAP3, ARFGEF1, ARFRP1, ARHGAP1, ARHGAP25, ARHGAP30, ARHGAP45, ARHGAP9, ARHGDIB, ARHGEF1, ARHGEF3, ARID5A, ARL14EP, ARL16, ARL2BP, ARL4C, ARL6IP1, ARMC7, ARMC8, ARNT, ARPC2, ARPP19, ARRB2, ARRDC1, ASCC2, ASH1L, ASL, ASNSD1, ASPSCR1, ATAD1, ATF2, ATF4, ATF6B, ATF7, ATG12, ATG4B, ATG5, ATP13A1, ATP1A3, ATP2B1, ATP2B2, ATP6V0D1, ATP6V0E2, ATP6V1G1, ATXN1, ATXN3, ATXN7L3B, AUH, AVL9, AVPI1, AZI2, AZIN1, B2M, B3GAT1, B3GAT3, B3GNT7, B4GALT2, B4GALT3, BABAM1, BABAM2, BAG1, BAG2, BAG5, BATF, BAZ1B, BBIP1, BBLN, BBX, BCCIP, BCKDHA, BCL11B, BCL2L1, BCL2L13, BCL6, BCL7C, BCO2, BCS1L, BEST1, BET1L, BFAR, BIN2, BIRC3, BLOC1S2, BLOC1S4, BLOC1S6, BLTP3B, BLZF1, BMS1, BNIP2, BOLA2B, BORCS8, BPGM, BRD4, BRD8, BRD9, BRI3BP, BRIX1, BRMS1, BRPF3, BSDC1, BTG1, BTG2, BUD23, C11orf21, C11orf58, C12orf43, C12orf57, C12orf75, C14orf119, C16orf54, C17orf75, C18orf21, C19orf12, C1D, C1orf50, C1orf56, C22orf39, C2orf68, C2orf76, C6orf62, C8orf76, CACFD1, CACUL1, CACYBP, CALM1, CAMKK2, CAMLG, CAPN1, CARD11, CARNMT1, CARS2, CASC3, CASP6, CASP7, CASS4, CAST, CBFA2T2, CBLB, CBLC, CBS, CCAR1, CCDC107, CCDC125, CCDC137, CCDC14, CCDC159, CCDC198, CCDC24, CCDC28A, CCDC43, CCDC66, CCDC88C, CCL3, CCL4, CCL4L2, CCL5, CCM2, CCND2, CCND3, CCNG1, CCNH, CCNL2, CCT6A, CCT7, CCT8, CD160, CD164, CD2, CD226, CD244, CD247, CD27, CD320, CD37, CD3D, CD3E, CD3G, CD44, CD48, CD52, CD53, CD6, CD69, CD7, CD70, CD82, CD8A, CD8B, CD96, CDC123, CDC16, CDC26, CDC37, CDC37L1, CDC40, CDC42EP3, CDC42SE1, CDC42SE2, CDC73, CDHR1, CDK10, CDK12, CDK13, CDK19, CDK2AP2, CDK5RAP2, CDK6, CDK7, CDKAL1, CDKN2D, CDS2, CDV3, CEBPZOS, CELF2, CEMIP2, CEP104, CEP41, CEP57, CEP70, CEP78, CERT1, CFAP298, CFAP97, CFL1, CGAS, CGNL1, CHCHD7, CHD4, CHD6, CHD7, CHD9, CHERP, CHI3L2, CHMP6, CHORDC1, CHST12, CHTOP, CHURC1, CIAO1, CIAPIN1, CIRBP, CKAP5, CLASP2, CLEC2B, CLEC2D, CLIC3, CLK1, CLN3, CLPP, CLTB, CMC1, CMC2, CMTM6, CNOT10, CNOT6L, CNPY3, CNST, COA1, COASY, COG2, COG3, COG4, COIL, COLGALT2, COLQ, COMMD10, COMMD2, COMMD7, COMMD8, COPB1, COPS2, COPS3, COPS4, COPS6, COPS8, COQ10A, CORO1A, COX15, COX19, CPEB4, CPSF4, CPSF6, CREB3, CREBRF, CREM, CRIP1, CRNKL1, CRTAM, CRY2, CRYZL1, CS, CSF2, CSGALNACT2, CSNK1A1, CSNK2A1, CSPP1, CSRNP1, CST7, CSTF1, CSTF3, CTBP1, CTDNEP1, CTNNAL1, CTNNBL1, CTSW, CUL1, CUL2, CUL4A, CUL5, CUTC, CWC27, CX3CR1, CXCR1, CXCR2, CXCR4, CXCR6, CYB561D2, CYBA, CYBC1, CYCS, CYP2C8, CYP4F12, CYP4F3, CYP4V2, CYREN, CYSLTR2, CYTH2, CYTIP, D2HGDH, DAAM1, DAXX, DAZAP1, DAZAP2, DBNL, DBP, DBT, DCAF10, DCAF11, DCAF7, DCAF8, DCTN3, DCTN4, DCUN1D1, DCUN1D5, DDA1, DDB1, DDIT3, DDIT4, DDX17, DDX18, DDX21, DDX23, DDX39A, DDX42, DDX46, DDX49, DDX5, DDX52, DDX55, DDX56, DEDD, DEDD2, DEF6, DEGS1, DELE1, DEMA1, DENND10, DENND1C, DENND2D, DERL2, DFFA, DHPS, DHRS3, DHTKD1, DHX15, DHX30, DHX9, DIMT1, DIP2A, DIPK2A, DLD, DLGAP4, DLST, DMAC2, DMAP1, DNAAF2, DNAJA1, DNAJA2, DNAJA4, DNAJB1, DNAJB12, DNAJB6, DNAJB9, DNAJC1, DNAJC10, DNAJC11, DNAJC14, DNAJC17, DNAJC2, DNAJC25, DNAJC5, DNAJC7, DNAJC8, DNM1L, DNTTIP1, DOHH, DOK2, DOLK, DPH3, DPM1, DPM2, DPP3, DRAP1, DRAXIN, DRC2, DTD1, DTHD1, DTNBP1, DUSP12, DUSP2, DUSP4, DUSP5, DVL3, DXO, DYNC1H1, DYNC1LI1, DYNLL2, E2F6, EAF1, ECPAS, ECSIT, EDEM1, EEF1A1, EEF1AKMT2, EFHD2, EFNA4, EFTUD2, EGLN2, EHD4, EHMT2, EIF1, EIF1B, EIF2A, EIF2B2, EIF2B3, EIF2B4, EIF2B5, EIF3A, EIF3B, EIF3D, EIF3J, EIF3K, EIF3M, EIF4A2, EIF4B, EIF4E, EIF4EBP2, EIF4G3, EIF4H, EIPR1, ELAC2, ELF1, ELF2, ELK4, ELL2, ELMOD2, ELOF1, ELOVL1, ELOVL6, ELP2, ELP5, ELP6, EMB, EMC1, EMC10, EMC6, EMC9, EMP3, ENTPD6, EOMES, EPM2AIP1, EPYC, ERAP1, ERBIN, ERCC1, ERGIC2, ESYT1, ETFDH, ETNK1, ETS1, EVI2A, EVI2B, EVL, EXOC3, EXOC6, EXOC7, EXOSC1, EXOSC10, EXOSC3, EXOSC7, EXOSC8, EZR, F7, FAAP20, FAIM, FAM120AOS, FAM13A, FAM177A1, FAM204A, FAM20B, FAM32A, FAM3C, FAM76A, FARSA, FARSB, FASLG, FASTKD2, FAU, FBH1, FBXL15, FBXL5, FBXO11, FBXO34, FBXO38, FBXO6, FBXO7, FBXO8, FBXW5, FCF1, FCGR3A, FCMR, FCRL3, FCRL6, FDFT1, FDXR, FGF22, FGFBP2, FGFR1OP2, FGR, FIP1L1, FKBP15, FKBP5, FKBP8, FLOT2, FMNL1, FOSL2, FOXO3, FOXP1, FPGS, FRMD4B, FSD1, FTSJ3, FXR1, FXYD5, FYB1, FYN, FYTTD1, G3BP1, GALM, GAPVD1, GART, GATA3, GATAD1, GBA2, GBP5, GCDH, GCFC2, GCSAM, GDA, GDE1, GEMIN2, GFER, GFI1, GFM1, GFM2, GGNBP2, GHDC, GHITM, GID8, GIGYF2, GIMAP4, GIMAP7, GKAP1, GLG1, GLIPR1, GLIPR2, GLOD4, GLRX, GLYR1, GMFB, GMFG, GMPPB, GMPS, GNA13, GNAI3, GNB5, GNG2, GNGT2, GNL2, GNLY, GOLGA4, GOLGA8Q, GOLGB1, GOLPH3L, GOLT1B, GOPC, GOSR1, GOSR2, GPATCH2, GPATCH4, GPBP1, GPBP1L1, GPHRA, GPI, GPR132, GPR171, GPR18, GPR65, GPR68, GPSM3, GPT, GPT2, GRAP2, GRB14, GRPEL1, GRPEL2, GRSF1, GSK3B, GSKIP, GSPT1, GTF2A1, GTF2F1, GTF2F2, GTF2H1, GTF3C1, GTPBP3, GTPBP4, GUF1, GZMA, GZMB, GZMH, GZMK, GZMM, H2AX, H2AZ2, H2BC5, H3-3B, H3-5, HACL1, HAPSTR1, HARS1, HAT1, HAUS4, HBA1, HBA2, HBB, HBQ1, HBS1L, HCST, HDAC3, HDHD2, HDIP1, HEATR1, HECTD1, HELB, HENMT1, HERC4, HES6, HEXIM2, HGD, HIF1A, HIKESHI, HINT3, HIPK2, HIRIP3, HLA-A, HLA-B, HLA-C, HLA-E, HMGB2, HMGN3, HMGXB4, HNRNPA1, HNRNPA3, HNRNPAB, HNRNPH3, HNRNPL, HNRNPLL, HNRNPM, HNRNPR, HNRNPU, HOPX, HP1BP3, HPCAL1, HPS1, HPS3, HPS4, HSCB, HSD17B7, HSH2D, HSP90AA1, HSP90AB1, HSPA14, HSPA1A, HSPA1B, HSPA6, HSPA8, HSPD1, HSPE1, HSPH1, HTRA2, IAH1, IARS1, ICAM3, ID2, IDH3A, IDH3B, IER2, IFI16, IFI44, IFIT2, IFITM1, IFITM2, IFNG, IFNL1, IFRD1, IFT88, IGF2BP2, IGF2R, IK, IKBIP, IKZF1, IKZF3, IL10RA, IL12RB1, IL16, IL18RAP, IL21R, IL27RA, IL2RB, IL32, IL7R, ILF3, ILK, ILKAP, ILRUN, IMMP1L, IMMT, IMP3, IMPA1, ING1, ING2, ING4, INO80E, INPP1, INPP5D, INTS1, INTS10, INTS11, INTS12, INTS14, INTS8, IP6K2, IPCEF1, IPO5, IQGAP2, IRAG2, IREB2, IRF1, IRF2, IRF4, ISG20, ISOC1, IST1, ITGA4, ITGAL, ITGB1BP1, ITGB2, ITGB7, ITIH3, ITK, ITM2C, ITPRIPL1, IWS1, JAKMIP1, JARID2, JMJD6, JUNB, JUND, KARS1, KAT5, KAT8, KATNBL1, KCMF1, KCNA3, KDM4A, KEAP1, KHDRBS1, KIAA0232, KIAA0319L, KIAA1671, KIAA2013, KIF21A, KIF3B, KIF5B, KIFAP3, KIFBP, KIFC3, KIR2DL1, KIR2DL3, KIR2DL4, KIR3DL1, KIR3DL2, KLF6, KLHDC10, KLHL18, KLHL20, KLHL24, KLHL42, KLHL7, KLRB1, KLRC1, KLRC2, KLRC3, KLRC4, KLRD1, KLRF1, KLRG1, KLRK1, KMT2C, KMT5B, KPNA1, KPNA6, KRIT1, KRT2, KRT81, KRT86, KYAT3, LAG3, LAIR2, LAMTOR3, LAPTM5, LARP7, LAT, LAT2, LAX1, LBH, LBR, LCK, LCP1, LEMD2, LEO1, LEPROTL1, LETM1, LETMD1, LGALS8, LGALS9B, LGALS9C, LIAS, LIM2, LIMD2, LIMS2, LIN7B, LINGO2, LITAF, LLGL2, LMF1, LMF2, LMNB1, LMO4, LONP2, LPCAT3, LPIN2, LPIN3, LPXN, LRP10, LRRC28, LRRC41, LRRFIP1, LRWD1, LSG1, LSM1, LSM10, LSM12, LSM2, LSM6, LSP1, LSS, LTA, LTB, LTN1, LTV1, LUC7L3, LY6E, LYAR, LYRM7, LYRM9, LYST, M6PR, MAD2L1BP, MAEA, MAFK, MAN1B1, MAP1LC3A, MAP2K1, MAP2K2, MAP3K11, MAP3K7, MAP3K8, MAP4K1, MAPK1, MAPK8, MAPKAPK2, MAPKAPK5, MAT1A, MAT2A, MATK, MAVS, MBD1, MBD4, MBIP, MCAT, MCL1, MCM5, MCM7, MCMBP, MCOLN2, MCRIP1, MCRS1, MCTP2, MDM2, MEAF6, MED10, MED11, MED13, MED19, MED24, MED28, MED29, MED4, MEI1, METAP1, METTL21A, METTL2A, METTL2B, MFAP1, MFF, MFN2, MFSD11, MGAT2, MGME1, MIEF1, MIF4GD, MIGA1, MINDY2, MITD1, MKLN1, MKRN2, MLC1, MLH3, MLLT10, MLXIP, MLXIPL, MLYCD, MMADHC, MMP23B, MMP24OS, MNAT1, MOB3A, MOB4, MOGS, MOV10, MPG, MPHOSPH10, MPHOSPH6, MPPE1, MRFAP1, MRGBP, MRNIP, MROH1, MRPL1, MRPL22, MRPL28, MRPL30, MRPL39, MRPL4, MRPL44, MRPL48, MRPL49, MRPL50, MRPL53, MRPL54, MRPL9, MRPS17, MRPS18C, MRPS22, MRPS27, MRPS30, MRPS31, MRPS9, MRTO4, MSH3, MSTO1, MTERF3, MTFR1L, MTPN, MTREX, MTRF1L, MTRR, MUL1, MUTYH, MX1, MXI1, MYADM, MYBL1, MYH9, MYL12A, MYO19, MYO1F, MYO1G, MYO9B, MYOM2, MZT1, NAA15, NAA25, NAA38, NAA60, NAB1, NADSYN1, NAE1, NANS, NAPG, NASP, NBN, NBR1, NCAM1, NCAPH2, NCBP2, NCBP2AS2, NCKIPSD, NCOA6, NCOA7, NCR1, NCR3, NDFIP2, NDUFA5, NDUFA9, NDUFAF4, NDUFV1, NECAP2, NECTIN3, NELFA, NELFCD, NEMF, NFATC2IP, NFATC3, NFKBIA, NFU1, NFYB, NGLY1, NHERF1, NHLRC3, NINJ1, NIP7, NIPA2, NIPBL, NISCH, NKG7, NLRC3, NMB, NME3, NMI, NMRAL1, NMRK1, NMUR1, NOAZFP, NOB1, NOC2L, NOL11, NOL12, NOLC1, NOP14, NOSIP, NPEPPS, NPLOC4, NPTX1, NR1D2, NR1I3, NR2C2AP, NR4A2, NRAS, NRBP1, NRDC, NRDE2, NSUN5, NT5C, NTMT1, NUB1, NUBP2, NUDCD3, NUDT21, NUDT22, NUFIP1, NUFIP2, NUP107, NUP153, NUP155, NUP42, NUP54, NUP62, NUP85, NUS1, NUTF2, OASL, OAZ1, ODF2L, OGG1, OMA1, ONECUT2, OPA1, ORC4, ORMDL3, OSBP, OSBPL2, OSBPL5, OSER1, OSGEP, OTUD6B, OTUD7B, OXSR1, P2RX5, PAFAH1B2, PANK1, PANK2, PARP12, PARP14, PARP15, PARP2, PARP8, PARP9, PATJ, PATL1, PATL2, PBRM1, PBX4, PCGF1, PCGF3, PCGF5, PCMT1, PCNA, PCNP, PCSK7, PDCD1, PDCD10, PDCD11, PDCD2, PDCD4, PDE4A, PDE4B, PDE4D, PDE7A, PDHX, PDRG1, PDS5A, PDXDC1, PDZD8, PEDS1, PEF1, PELO, PEX14, PEX2, PEX39, PFDN1, PFN1, PGAP2, PGGT1B, PGPEP1, PHAX, PHC3, PHYKPL, PI4KA, PIAS1, PIAS2, PIGBOS1, PIGC, PIGH, PIGM, PIGS, PIK3AP1, PIK3C2A, PIK3CG, PIK3IP1, PIK3R1, PIN1, PIP4K2A, PIP4P1, PITPNB, PITPNC1, PITRM1, PKN2, PLAAT2, PLAAT3, PLAAT4, PLAC8, PLCH2, PLEK, PLEKHA1, PLEKHA3, PLEKHB2, PLEKHF2, PLEKHJ1, PLGLB1, PLIN5, PLPP5, PLRG1, PMAIP1, PMF1, PMPCA, PMPCB, PNO1, PNPLA2, PNPT1, PNRC1, POGZ, POLD3, POLE3, POLK, POLR1D, POLR1H, POLR2C, POLR2G, POLR2J3, POLR2K, POLR3K, POMC, POP5, PPARA, PPCDC, PPID, PPIE, PPIG, PPIP5K2, PPM1A, PPM1G, PPOX, PPP1CC, PPP1R10, PPP1R15A, PPP1R15B, PPP1R16B, PPP1R18, PPP1R2, PPP1R21, PPP1R35, PPP1R7, PPP1R8, PPP2R1A, PPP2R1B, PPP2R2B, PPP2R5C, PPP2R5E, PPP3CC, PPP4C, PPP4R2, PPP5C, PPP6C, PPP6R2, PPP6R3, PPTC7, PRCC, PRF1, PRIM1, PRKAA1, PRKAR2A, PRKCH, PRKCQ, PRKRA, PRKRIP1, PRMT1, PRMT9, PROK2, PRP4K, PRPF3, PRPF31, PRPF40A, PRRC2A, PRRC2B, PRSS57, PSEN1, PSMA1, PSMA5, PSMB9, PSMC4, PSMC6, PSMD12, PSMD13, PSMD6, PSMD9, PSME3IP1, PSTPIP1, PSTPIP2, PTAR1, PTBP1, PTBP3, PTCD3, PTDSS1, PTGDR, PTGDS, PTGER2, PTGER4, PTMA, PTPN22, PTPN4, PTPN7, PTPRA, PTPRC, PTPRCAP, PTPRF, PTRH1, PUM1, PUM2, PUM3, PURA, PUS7L, PUSL1, PVRIG, PYCR2, PYHIN1, QRICH1, QRSL1, QTRT1, R3HCC1, R3HDM2, RAB11B, RAB14, RAB1B, RAB22A, RAB27A, RAB3GAP2, RAB3IP, RAB5A, RAB5IF, RAB6A, RAB8A, RAB8B, RABAC1, RABGGTB, RABIF, RAC2, RAD1, RAD17, RAD50, RAF1, RALGAPA1, RALGAPB, RAMAC, RANBP3, RAP1B, RASAL3, RASGRP1, RASSF3, RASSF5, RB1CC1, RBBP4, RBBP6, RBM17, RBM18, RBM25, RBM26, RBM28, RBM38, RBM39, RBPJ, RC3H1, RCC1, RCL1, RCOR3, REL, RELA, RELB, RELT, REST, RETREG3, REV3L, REX1BD, REXO4, RFC1, RFC2, RGCC, RGL4, RGS1, RGS14, RGS2, RGS9, RHEBL1, RHOF, RHOH, RHOT1, RHOT2, RIF1, RIOK1, RIOK3, RIPK1, RIPOR2, RIT1, RMDN3, RMND5A, RNASEH1, RNASEH2B, RNF10, RNF11, RNF114, RNF121, RNF125, RNF166, RNF187, RNF20, RNF40, RNF41, RNF7, RNF8, RO60, RORA, RP9, RPA1, RPAP3, RPL11, RPL13, RPL13A, RPL14, RPL15, RPL17, RPL18, RPL18A, RPL21, RPL23A, RPL26, RPL27A, RPL28, RPL3, RPL31, RPL32, RPL34, RPL35, RPL35A, RPL36, RPL36AL, RPL39L, RPL4, RPL41, RPL6, RPL7L1, RPL9, RPLP1, RPLP2, RPP30, RPP38, RPRD1B, RPS10, RPS12, RPS14, RPS15, RPS15A, RPS17, RPS19, RPS2, RPS21, RPS25, RPS26, RPS27, RPS27A, RPS28, RPS29, RPS3, RPS3A, RPS6, RPS6KB2, RPS9, RPSA, RPUSD3, RRP1, RRP7A, RRP8, RSF1, RSPRY1, RSRP1, RTCA, RTF2, RTP5, RTRAF, RUNX3, RWDD1, RWDD4, RXRA, RYBP, S100A4, S100A6, S100B, S1PR4, S1PR5, SACK1D, SAMD3, SAMM50, SAMSN1, SAP30BP, SARAF, SARNP, SART1, SBNO1, SCAND1, SCAP, SCFD1, SCLY, SCML4, SCNM1, SCO2, SDE2, SDF2, SDHAF2, SDR39U1, SEC16A, SEC23B, SECISBP2, SECISBP2L, SELENOI, SELENOK, SELPLG, SEMA4D, SEMA4G, SENP6, SERINC3, SERPINB1, SERTAD1, SERTAD2, SERTAD3, SETD3, SETD5, SF1, SF3A3, SF3B1, SF3B3, SF3B4, SF3B5, SFXN1, SFXN5, SGSM3, SGTA, SH2D1B, SH2D2A, SH3BGRL3, SH3BP5, SH3D19, SH3GL1, SH3PXD2A, SHC1, SHFL, SHISA5, SHISAL2A, SHPRH, SHROOM1, SHROOM3, SIGIRR, SIKE1, SIRT3, SKA2, SKAP1, SKIC2, SLA, SLA2, SLAIN2, SLAMF6, SLC1A2, SLC23A2, SLC25A11, SLC25A17, SLC25A25, SLC25A26, SLC25A38, SLC25A4, SLC25A44, SLC25A46, SLC2A3, SLC2A4RG, SLC30A7, SLC35A4, SLC35E3, SLC35H1, SLC38A1, SLC38A2, SLC43A1, SLC4A10, SLC4A1AP, SLC5A3, SLC5A6, SLC61A1, SLC7A5, SLFN12L, SLFN13, SMAD2, SMAD7, SMARCA4, SMARCD2, SMARCE1, SMC3, SMC5, SMC6, SMG5, SMIM12, SMIM15, SMIM8, SMPD1, SNAP23, SNAP47, SNAPC1, SNAPC3, SNRNP27, SNRNP35, SNRNP40, SNRNP70, SNRPA, SNRPA1, SNRPB2, SNRPG, SNW1, SNX13, SNX17, SNX18, SNX20, SNX22, SNX5, SOCS1, SOX12, SP1, SP140, SPAG4, SPG7, SPN, SPNS3, SPOCK2, SPON2, SPTAN1, SREBF2, SREK1, SREK1IP1, SRFBP1, SRGN, SRP54, SRRM2, SRSF1, SRSF4, SRSF5, SRSF7, SSB, SSBP3, SSNA1, SSX2IP, ST3GAL4, STAG1, STARD3, STARD7, STAT2, STAT4, STIP1, STK10, STK16, STK17A, STK17B, STK24, STK25, STK4, STRBP, STT3B, STX11, STX5, STX8, STXBP2, STYX, SUN2, SUPT16H, SUPT20H, SUPT4H1, SURF2, SURF4, SURF6, SUZ12, SVIP, SYMPK, SYNC, SYS1, SYTL1, SYTL3, SZRD1, TAB2, TADA3, TAF12, TAF13, TAF15, TAF2, TAF6, TAF8, TAGAP, TANK, TAPBPL, TARDBP, TARS1, TASOR, TASOR2, TAX1BP1, TBC1D10C, TBC1D15, TBC1D20, TBC1D22A, TBC1D5, TBCB, TBX21, TC2N, TCOF1, TCTA, TCTN3, TECR, TENT2, TENT5C, TERF1, TES, TESPA1, TEX261, TEX30, TFAM, TFDP1, TGFB1, TGOLN2, THAP1, THAP3, THAP5, THAP7, THEM4, THEMIS, THOC3, THRAP3, THYN1, TIAL1, TIGIT, TIMCC, TIMM10B, TIMM23, TIMM29, TIPRL, TLE1, TLN1, TM2D2, TMC8, TMED3, TMED4, TMEM109, TMEM11, TMEM115, TMEM120B, TMEM126A, TMEM126B, TMEM128, TMEM156, TMEM161B, TMEM165, TMEM167B, TMEM183A, TMEM214, TMEM234, TMEM248, TMEM250, TMEM259, TMEM41A, TMEM63A, TMEM63B, TMEM71, TMEM82, TMEM87A, TMIGD2, TMPO, TMPRSS6, TMUB2, TMX1, TMX3, TNFAIP3, TNFRSF18, TNFRSF1B, TNFRSF9, TNFSF14, TNIP1, TNIP3, TNPO3, TNRC6A, TOB1, TOGARAM2, TOMM22, TOMM34, TOR2A, TOX, TP53BP2, TPGS1, TPR, TPRG1L, TPST2, TPT1, TRADD, TRAF1, TRAF3IP3, TRAF4, TRAPPC13, TRAPPC4, TRAT1, TRIAP1, TRIM22, TRIM28, TRIM33, TRIM69, TRIM8, TRIP11, TRIP12, TRIP4, TRMO, TRMT1, TRMT10C, TRMT13, TRMT2A, TRMT6, TRMU, TRNAU1AP, TRNT1, TSEN15, TSG101, TSLIG1, TSLIG3A, TSLIG3C, TSNAX, TSPAN31, TSPAN32, TSPOAP1, TSR3, TSSC4, TTC16, TTC17, TTC3, TTC32, TTC33, TTC39B, TUBA1A, TUBA4A, TUBGCP2, TULP4, TUT4, TUT7, TWF2, TXK, TXNDC15, TXNDC9, TXNIP, TZMP1, U2AF2, U2SURP, UBA2, UBA3, UBA6, UBALD1, UBB, UBC, UBE2C, UBE2D1, UBE2E3, UBE2G1, UBE2G2, UBE2H, UBE2J1, UBE2L3, UBE2L6, UBE2M, UBE2N, UBE2Q2, UBE2Z, UBE3A, UBIAD1, UBL3, UBL7, UBLCP1, UBQLN1, UBQLN4, UBR2, UBR5, UBXN6, UCHL5, UCKL1, UCP2, UFC1, UFM1, UFSP2, UHMK1, ULBP2, UMAD1, UNC13D, UPF3A, UQCC4, UQCC6, URGCP, URI1, URM1, UROS, USP1, USP14, USP16, USP18, USP22, USP3, USP39, USP4, USP47, USP48, USP8, UTP11, UTP3, UTS2, UVRAG, VAC14, VAMP2, VAPB, VAV2, VCF1, VCPIP1, VEZF1, VIRMA, VOPP1, VPS13C, VPS16, VPS26A, VPS26B, VPS33A, VPS36, VPS37A, VPS37B, VPS41, VPS4A, VPS4B, VPS51, VPS8, VRK2, VRK3, VTA1, WAC, WARS2, WASHC1, WASHC3, WBP1L, WBP2, WDFY1, WDR1, WDR33, WDR41, WDR46, WDR55, WDR6, WDR74, WDR83OS, WIPF1, WIPF2, WNK1, WSB1, XCL1, XCL2, XDH, XPA, XPC, XPNPEP1, XPO1, XRCC5, XRCC6, XRN1, XRRA1, YARS1, YDJC, YEATS4, YES1, YIPF4, YIPF5, YME1L1, YPEL1, YPEL5, YTHDC2, YTHDF2, YY1, YY1AP1, ZAP70, ZBED6, ZBP1, ZBTB44, ZC3H11A, ZC3H12A, ZC3H14, ZC3H15, ZC3H3, ZC3HAV1, ZC3HC1, ZCCHC10, ZCCHC17, ZCCHC2, ZCCHC8, ZDHHC24, ZEB2, ZFAND2A, ZFAND2B, ZFAND6, ZFP36, ZFP36L2, ZFR, ZKSCAN1, ZMAT2, ZMAT4, ZMYND11, ZMYND8, ZNF106, ZNF146, ZNF148, ZNF207, ZNF217, ZNF226, ZNF24, ZNF276, ZNF28, ZNF292, ZNF32, ZNF322, ZNF326, ZNF331, ZNF33A, ZNF37A, ZNF397, ZNF428, ZNF444, ZNF451, ZNF480, ZNF511, ZNF581, ZNF600, ZNF638, ZNF644, ZNF652, ZNF683, ZNF75A, ZNF76, ZNF768, ZNF770, ZNF80, ZNG1E, ZNHIT3, ZRANB1, ZRANB2, ZSWIM7, ZZZ3
